Paper: PMC3946691
Gene lists read by software from the paper's tables and supplementary files (Rummagene). Names were converted to human gene symbols, whatever the organism studied; row order is not kept.

Column: pone.0091154.s002.docx-3-; pone.0091154.s002.docx-4-Component; pone.0091154.s002.docx-6-; pone.0091154.s002.docx-7-Component
Caption: quantitative results provided by the cytometry system are included and can be found in **Tables S1 and S2 in File S2**  File S2 includes the following: Table S1. MFI of with (CARD) and without (NON-CARD) chronic cardiomyopathy chagas patients and control. Table S2. MFI of patients with chronic Chagas cardiomyopathy infected with different DTU’s and control Table S3. Kaiser-Meyer-Olkin and Barlett’s Test for with and without chronic cardiomyopathy chagasic patients and control. Table S4. Communalities for with and without chronic cardiomyopathy chagasic patients and control. Table S5. Total Variance Explanied for with and without chronic cardiomyopathy chagasic patients and control. Table S6. Kaiser-Meyer-Olkin and Barlett’s Test for patients with chronic Chagas cardiomyopathy infected with different DTU’s and control. Table S7. Communalities for patients with chronic Chagas cardiomyopathy infected with different DTU’s and control. Table S8. Total Variance Explanied for patients with chronic Chagas cardiomyopathy infected with different DTU’s and control. Table S9. Classification Result for discriminant analyze for with and without chronic cardiomyopathy chagasic patients and control. Table S10. Classification Result for discriminant analyze for patients with chronic Chagas cardiomyopathy infected with different DTU’s and control.(DOCX)  Click here for additional data file
Genes (12): IL6, IL10, IL22, IFNA1, IL17A, IL2, IL9, IL1A, IL13, IL5, TNF, IL4
